Paper: PMC5437595
Source: Rummagene, which extracts columns of genes from supplementary tables. Genes are given as human symbols even where the study used another organism, and not in the table's order.

Column: 13148_2017_352_MOESM3_ESM.docx-0-
Caption: The sensitivity and specificity determined by the cutoff values are shown in Additional file **3**  Analysis of sensitivity and specificity of cancer-related genes
Genes (8): RASSF1 SFRP1 SFRP2 DKK3 CDKN2A SFRP5 MLH1 DKK2

Column: 13148_2017_352_MOESM1_ESM.docx-0-
Caption: interest were designed using the PyroMark Assay Design 2.0 software (Qiagen, Inc.) [34]. For SFRP**1**  Primer sequences used in this study
Genes (9): RASSF1 MLH1 SFRP1 SFRP2 IGFBP7 CDKN2A DKK3 DKK2 SFRP5
